Paper: PMC13631576
Source: Rummagene, which extracts columns of genes from supplementary tables. Genes are given as human symbols even where the study used another organism, and not in the table's order.

Column: BLOODA_ADV-2025-019337-mmc1.pdf-0-Target
Genes (5): CD14, PTPRC, FCGR3B, CD4, CD8A
